Source: Rummagene, which extracts columns of genes from supplementary tables. Genes are given as human symbols even where the study used another organism, and not in the table's order.

Genes (6): HDAC1, ZEB1, ZEB2, SNAI2, SNAI1, TWIST1
Column: CAS-109-2520-s006.docx-1-TABLE_S2_The_primers_used_for_RT-PCR_assay
Caption: 23.0 ± 13.2. The clinicopathological features of the patients are shown in Supplementary Table **S1**  Click here for additional data file

Paper: PMC6113427
